Paper: PMC11236226
Source: Rummagene, which extracts columns of genes from supplementary tables. Genes are given as human symbols even where the study used another organism, and not in the table's order.

Column: WJGO-16-2697.nxml-Table_1-Gene
Genes (7): CDH1 CDH2 CYP1A1 CYP1B1 OCLN SNAI1 VIM
